Paper: PMC5540513
Gene lists read by software from the paper's tables and supplementary files (Rummagene). Names were converted to human gene symbols, whatever the organism studied; row order is not kept.

Column: 13071_2017_2300_MOESM1_ESM.xlsx-S-1-Unnamed_5
Caption: NCBI_Metazoa database, particularly for the samples from fed ticks (59 and 52 proteins in S-**1**)  Table S1. Non-redundant host proteins identified in Soluble fraction, S-0, from midgut of unfed Ornithodoros moubata female ticks (XLSX 26 kb)
Genes (19): ALAD ALB APOA1 C5 CA1 CAT CP FGB GPLD1 GSN HP HPX HRG LDHB RAD23A SCN2A SLC4A1 TF THBS1

Column: 13071_2017_2300_MOESM1_ESM.xlsx-M-1-Unnamed_5
Genes (18): ABCC4 ALB APOA4 C3 C5 EPB42 F5 FGB HBA1 HBB ITIH2 LTF PRPS1L1 RHAG SLC16A1 SLC29A1 SLC4A1 THBS1
